Paper: PMC11126580 (part 4 of 4)
Source: Rummagene, which extracts columns of genes from supplementary tables. Genes are given as human symbols even where the study used another organism, and not in the table's order.

Column: 41467_2024_48724_MOESM7_ESM.xlsx-SIN3AB_p_0_05-symbol
Genes (2158): AADAT, AAMP, ABCA1, ABCA2, ABCA3, ABCA7, ABCB6, ABCB9, ABCF3, ABHD11, ABHD14B, ABHD17A, ABHD2, ABHD3, ABI1, ABLIM1, ABT1, ABTB1, ABTB3, ACADSB, ACAT1, ACAT2, ACBD4, ACBD5, ACCS, ACD, ACO1, ACOT11, ACOT7, ACR, ACSF2, ACSF3, ACSL5, ACSS2, ADAM11, ADAM12, ADAM15, ADAM19, ADAT2, ADCY7, ADCY9, ADD1, ADGRA3, ADGRE2, ADGRG6, ADIPOR1, ADM, AFMID, AGRN, AHCYL2, AHNAK, AHRR, AJUBA, AK2, AK8, AKAP12, AKAP19, AKR1A1, AKT1, AKTIP, ALCAM, ALDH16A1, ALDH18A1, ALDH1A3, ALDH1L1, ALDH3A2, ALDH5A1, ALDH6A1, ALDH7A1, ALDOC, ALKBH3, ALMS1, ALOX12B, ALOX5, ALOXE3, AMH, AMOTL2, ANAPC15, ANAPC2, ANK1, ANK3, ANKDD1A, ANKRD13A, ANKRD42, ANKS1A, ANO1, ANXA10, ANXA11, ANXA3, AP1B1, AP1G2, AP1S1, AP2A1, AP2A2, AP2M1, AP5Z1, APEX1, APEX2, APH1A, APLP1, ARAP1, ARAP3, ARC, AREG, AREL1, ARFGAP1, ARFGEF3, ARFRP1, ARG1, ARHGAP19, ARHGAP33, ARHGAP39, ARHGAP42, ARHGEF35, ARHGEF4, ARHGEF40, ARHGEF6, ARID3A, ARID3B, ARID4A, ARK2C, ARL14EPL, ARL4A, ARL6IP1, ARL6IP5, ARL8B, ARMC1, ARNT2, ARPC5L, ARR3, ARRDC1, ARRDC4, ARSB, ARSD, ARSG, ASB13, ASB6, ASB7, ASB8, ASCC2, ASIC1, ASPNAT, ATAD2, ATAD5, ATF7IP, ATG14, ATG2A, ATG3, ATG7, ATM, ATOSA, ATOSB, ATP11A, ATP11B, ATP1A3, ATP1B1, ATP2B4, ATP6V0D1, ATP6V1A, ATP6V1C2, ATP6V1D, ATP6V1E1, ATP8B3, ATP9A, ATP9B, ATRN, ATXN1, ATXN10, ATXN1L, ATXN3, ATXN7L2, AURKA, AVPI1, B3GALNT1, B3GALT5, B3GNT3, B3GNT5, B4GALT7, BABAM2, BACH1, BAG4, BAIAP2L1, BAK1, BAP1, BBOF1, BBS12, BCAR3, BCL11A, BCL7A, BCOR, BEX3, BFSP1, BHLHE40, BICD1, BICDL1, BICRA, BIK, BIN1, BIN3, BIRC3, BLCAP, BLNK, BLOC1S6, BLVRB, BMF, BMP7, BNIP3L, BOD1L1, BORCS8, BRD8, BRI3, BRMS1, BRPF1, BRSK1, BSDC1, BSN, BTG1, BTNL9, BTRC, BZW2, C11orf24, C12orf57, C17orf58, C18orf21, C19orf47, C19orf53, C1QBP, C1RL, C22orf23, C22orf39, C2CD2L, C2CD3, C5AR1, C5orf24, C6orf89, C8orf58, CA12, CACHD1, CACTIN, CAD, CALCOCO1, CALHM2, CALML6, CAMK4, CAMLG, CANX, CAPN1, CAPN10, CAPN5, CAPN6, CAPNS1, CARD19, CARMIL2, CARNS1, CASD1, CASKIN1, CASP9, CASTOR2, CASZ1, CAV2, CBLB, CBLC, CBX5, CC2D1B, CC2D2A, CCAR1, CCDC120, CCDC126, CCDC187, CCDC191, CCDC34, CCDC78, CCM2, CCNB1, CCNB1IP1, CCND3, CCNE1, CCNF, CCNJL, CCSER1, CD164L2, CD24, CD276, CD320, CD58, CD82, CDC14A, CDC25B, CDC34, CDC42, CDCA5, CDCA7, CDCA8, CDH1, CDH22, CDK11B, CDK5R1, CDK5RAP2, CDKAL1, CDKL5, CDKN1B, CDS2, CEACAM1, CEACAM19, CEMIP, CEMIP2, CENPE, CENPF, CENPQ, CENPW, CEP104, CEP131, CEP152, CEP19, CEP250, CEP295, CEP55, CEP89, CERCAM, CERS5, CETN2, CFAP298, CFAP43, CFAP44, CFAP57, CFAP69, CFAP74, CFLAR, CGREF1, CHAF1A, CHD5, CHMP1B, CHMP4B, CHMP5, CHPF, CHRNB1, CHST2, CHST3, CIAO3, CIB1, CIC, CILP2, CIRBP, CISD2, CIT, CKMT1A, CKMT1B, CLCN7, CLDN12, CLDN7, CLDND1, CLEC16A, CLIC1, CLMP, CLTB, CLTCL1, CMC2, CMSS1, CMTM3, CNEP1R1, CNIH3, CNKSR1, CNN2, CNNM4, CNOT11, CNP, CNTN1, CNTNAP3, CNTNAP3B, COG4, COL17A1, COL18A1, COL1A1, COL27A1, COL4A3, COL4A4, COL5A2, COL6A6, COL9A3, COMMD2, COMMD4, COMMD7, COMMD9, COMT, COPS4, CORO1B, CORO1C, CORO2B, CPA4, CPE, CPEB4, CPM, CPNE1, CPNE7, CPS1, CPSF1, CPT1A, CPTP, CPVL, CRABP2, CRACR2A, CRAMP1, CREB3, CRELD1, CRIM1, CRLF1, CRTC1, CRY2, CRYAB, CSE1L, CSF1, CSPG4, CSTF2, CTDSP2, CTHRC1, CTNNB1, CTNNBIP1, CTSA, CTSB, CTSC, CTSD, CTSH, CTXN1, CUL5, CUX1, CWF19L1, CXCL8, CXXC1, CYB5B, CYB5R1, CYB5R2, CYLD, CYP24A1, CYP27B1, CYP4F2, CYP4F22, CYP4V2, CYRIA, CYS1, CYTH1, CYTH4, CZIB, D2HGDH, DAAM1, DACT3, DAPK1, DAPK3, DBF4B, DBP, DCAF5, DCBLD2, DCDC1, DCTD, DCTN3, DCTN4, DCUN1D3, DCXR, DDB2, DDIT4L, DDN, DDX10, DDX23, DDX41, DDX49, DDX59, DEAF1, DEDD2, DEGS1, DENND3, DEPDC1, DEPP1, DGAT1, DGKE, DGKH, DHCR24, DHDDS, DHRSX, DHTKD1, DHX16, DHX29, DHX38, DIAPH3, DIPK1B, DKK1, DLG4, DMKN, DMWD, DNAAF11, DNAH6, DNAI4, DNAJB7, DNAJC22, DNAL1, DNAL4, DNER, DNPH1, DOC2A, DOCK6, DOK4, DOP1B, DPCD, DPF1, DPF3, DPH3, DPP7, DPP8, DPP9, DPYSL2, DPYSL3, DRAP1, DRAXIN, DRC10, DRC3, DRC4, DRC8, DRC9, DSC2, DSC3, DTD1, DTWD2, DTX2, DUSP10, DUSP18, DUSP23, DUSP4, DUSP5, DUSP6, DUSP7, DVL3, DYNC2LI1, DYNLL2, DZANK1, E2F2, E2F5, E2F8, EBI3, EBPL, ECH1, ECHDC2, ECI2, EDA, EDC4, EDEM3, EDNRA, EEA1, EEF2K, EEIG1, EFCAB14, EFCAB8, EFNA3, EFNB2, EFR3A, EGLN3, EGR1, EGR2, EGR3, EHBP1L1, EHD1, EID3, EIF1AD, EIF2B1, EIF2B2, EIF3C, EIF3CL, EIF3G, EIF4A2, ELF3, ELL, ELMO3, ELP2, EMB, EMC3, EMC4, EMC7, EMID1, EMP3, EMSY, EMX1, ENAH, ENO2, ENOSF1, ENPP1, ENPP2, ENTPD7, ENTREP1, ENTREP3, EPAS1, EPB41L2, EPC1, EPG5, EPHA1, EPHA4, EPN1, EPN3, EPS8, ERAL1, ERBIN, ERFE, ERG28, ERO1A, ERRFI1, ERV3-1, ERVMER34-1, ESPL1, ESRP2, ESS2, ESYT1, ETV1, EVI5L, EVPL, EXOSC6, EZH2, F12, F2R, F2RL1, F3, F8, FABP6, FAHD1, FAM110C, FAM111A, FAM117A, FAM13A, FAM13C, FAM162A, FAM169A, FAM174A, FAM20B, FAM216A, FAM219A, FAM227A, FAM227B, FAM228B, FAM32A, FAM89B, FANCG, FANK1, FBH1, FBLN5, FBRS, FBXL18, FBXL20, FBXO16, FBXO36, FBXO48, FBXO5, FBXW2, FCF1, FCGBP, FCSK, FDFT1, FER1L6, FERMT1, FERRY3, FGD3, FGD4, FGD6, FGF17, FGF18, FGF19, FGFR2, FHIP1B, FHL1, FHOD1, FHOD3, FIBCD1, FKBP10, FKBP5, FLII, FLNB, FLVCR1, FN1, FN3KRP, FNDC10, FNDC4, FOS, FOSB, FOXA3, FOXC1, FOXF1, FOXJ2, FOXP2, FOXP4, FOXRED1, FOXRED2, FRMPD2, FRRS1, FRYL, FSD1, FSTL3, FTH1, FTL, FUCA2, FURIN, FXR1, FZD3, FZR1, G6PC3, G6PD, GABARAPL1, GABBR2, GABPB2, GABRQ, GAD1, GADD45A, GADD45B, GAL, GALK2, GALNT13, GALNT14, GALNT9, GANC, GAREM1, GAREM2, GARIN5A, GAS7, GASK1B, GATB, GBA1, GCAT, GCC1, GCDH, GCFC2, GCLC, GCLM, GCNT7, GDF15, GEM, GET3, GFM2, GFPT2, GFY, GGA2, GGT5, GGT6, GGT7, GINS1, GIT2, GJA3, GJB2, GLB1L2, GLIS3, GLMP, GLRX, GLRX5, GLS, GLUL, GM2A, GNA11, GNAI2, GNAL, GNAQ, GNG4, GNG7, GNL3, GNPDA1, GNPTG, GNS, GOLGA3, GOLGA7, GOLGB1, GOLM1, GOLM2, GPATCH1, GPATCH3, GPC1, GPN3, GPR107, GPR137B, GPR155, GPR173, GPRASP2, GPRIN1, GPS1, GPSM1, GPT, GRAMD1B, GREB1, GRHL3, GRIN2B, GRIN2D, GRIP2, GRK6, GRN, GSDMB, GSDME, GSE1, GSK3A, GSKIP, GSTO1, GSTO2, GTF2F1, GTF3C5, GTF3C6, GTPBP1, GTPBP2, GUCD1, GUK1, GYS1, H1-0, H2AX, H2AZ1, H2BC11, H2BC15, H2BC17, H2BC18, HABP4, HACD1, HAGHL, HAS3, HASPIN, HAT1, HAUS2, HAUS5, HBP1, HCFC1R1, HCN2, HDGFL2, HDHD5, HECA, HECTD3, HEMK1, HERC3, HERPUD1, HES4, HINFP, HIVEP1, HIVEP2, HIVEP3, HJURP, HMG20A, HMG20B, HMGCS1, HNRNPDL, HOXA3, HOXB3, HOXC4, HPCAL4, HPS5, HR, HROB, HS3ST1, HS6ST2, HSD11B2, HSP90B1, HSPA13, HSPA5, HTRA2, HTT, HYCC2, IDH1, IDH3B, IDI1, IFFO2, IFIH1, IFNGR2, IFNLR1, IFT122, IFT22, IFT27, IFT43, IFT70A, IFT88, IGDCC4, IGF2BP3, IGF2R, IGFBP2, IGFBP3, IGFBP6, IGIP, IGSF1, IGSF8, IGSF9, IK, IKBKB, IKZF2, IL12A, IL1RAPL1, IL27RA, IL7, ILDR2, ILRUN, IMMT, IMPA1, IMPDH2, INCENP, ING1, ING2, ING3, INPP5D, INPP5K, INTS6, INTU, IP6K2, IPO11, IPO13, IPPK, IQUB, IRAK2, IRGQ, ISCA1, ISCA2, ISG20, ISYNA1, ITGA5, ITGB5, ITPR1, ITPR2, ITPRID2, ITPRIPL2, ITSN1, JADE2, JAZF1, KANK2, KANSL3, KAT14, KAT6B, KATNB1, KAZN, KBTBD8, KCNB1, KCNC4, KCNG3, KCNH3, KCNJ12, KCNK5, KCNN4, KCNQ2, KCNQ4, KCTD10, KCTD12, KCTD15, KCTD5, KDELR3, KDM3A, KDM5A, KIAA0586, KIAA2013, KIF18B, KIF1C, KIF20A, KIF3B, KIF3C, KIF5A, KIF5C, KIFC2, KIFC3, KIRREL3, KITLG, KLC2, KLF5, KLF6, KLF7, KLF9, KLHDC10, KLHDC2, KLHL13, KLHL15, KLHL20, KLHL21, KLHL30, KLHL35, KLHL42, KLK6, KLRC2, KLRC4, KLRC4-KLRK1, KMT5B, KMT5C, KNTC1, KPNA5, KRABD4, KREMEN1, KREMEN2, KRT15, KXD1, L1CAM, L3MBTL2, LAD1, LAMA4, LAMB1, LAMB3, LAMC3, LAMTOR3, LANCL3, LASP1, LASP1NB, LCE1B, LCE1C, LCE1F, LCLAT1, LDHB, LDLR, LDLRAD3, LEMD1, LEPROTL1, LFNG, LGALS1, LGALS3BP, LGALS7, LHFPL2, LHX6, LIAT1, LIF, LIMA1, LIMK1, LIN52, LIN54, LINGO1, LITAF, LIX1L, LMBRD2, LMF2, LMLN, LONP1, LONRF2, LOXL2, LPAR1, LPAR3, LPAR5, LPCAT3, LPIN1, LRAT, LRATD2, LRP1, LRP12, LRP1B, LRP4, LRPAP1, LRRC14, LRRC28, LRRC37A3, LRRC47, LRRC58, LRRC59, LRRC61, LRRFIP2, LRRN2, LRRN3, LSM3, LSR, LUC7L3, LYNX1, LYST, LZTFL1, LZTS1, MACF1, MACROD1, MACROH2A2, MADD, MAFA, MAGED1, MAGEE1, MAGI1, MAGI3, MAGOH, MAL2, MALL, MAML3, MANF, MAOB, MAP2K3, MAP3K1, MAP3K11, MAP3K14, MAP3K3, MAP3K5, MAP3K9, MAPK12, MAPKAP1, MAPKAPK2, MAPKAPK5, MARK4, MAST3, MAT2A, MATN2, MAX, MB21D2, MBD1, MBLAC2, MCC, MCF2L, MCFD2, MCIDAS, MCM5, MCOLN1, MCOLN2, MCOLN3, MCRIP1, MDM2, ME1, MED20, MED24, MED25, MED27, MED31, MED6, MED9, MEF2D, MEIS2, MELK, MEPCE, MEST, MEX3A, MEX3D, MFAP2, MFN2, MGA, MGAT4A, MGAT4B, MGAT5B, MGST2, MIA3, MICU1, MID1IP1, MIDN, MIEF2, MIGA2, MIPOL1, MKX, MLST8, MMP14, MMP15, MMS22L, MMUT, MOK, MON1B, MORN1, MORN2, MOSPD2, MPC1, MPC2, MPHOSPH9, MPV17L2, MRC2, MROH1, MRPL18, MRPL51, MRPL55, MRPS6, MRRF, MS4A15, MSANTD4, MSH4, MSL2, MSLN, MSRB1, MSRB2, MSRB3, MT1E, MT1X, MTHFD2, MTMR14, MTMR7, MTRFR, MUC12, MUC19, MUC2, MVK, MVP, MXD1, MYC, MYCBP, MYCL, MYEOV, MYH15, MYLIP, MYOF, MYOM3, MYORG, N4BP2, NAA20, NACC2, NAGPA, NAPA, NATD1, NAV3, NBN, NBPF14, NBR1, NCAM1, NCAPH2, NCEH1, NCKAP5, NDOR1, NDRG1, NDUFB3, NDUFV1, NECAP1, NECTIN2, NECTIN3, NEDD4L, NEK3, NEK4, NEK6, NEK7, NELFE, NEMP1, NEO1, NES, NET1, NF2, NFKB1, NGDN, NGFR, NHERF1, NIBAN2, NID1, NIPAL1, NIPSNAP2, NIT2, NKAIN1, NKD2, NKX1-2, NLRP1, NMB, NMD3, NME4, NME5, NME7, NOC2L, NOC3L, NOL3, NOP58, NOP9, NOTUM, NOVA2, NPAS2, NPC1, NPDC1, NPM1, NPM2, NPR2, NPTN, NR1D1, NR1H2, NR5A2, NRARP, NRBP2, NRIP1, NRP2, NSDHL, NSFL1C, NSMAF, NSMCE2, NT5M, NTN1, NUCKS1, NUDT15, NUDT16, NUMB, NUP155, NUP210, NUP214, NUP35, NUPR1, NXT2, NYAP1, OBSCN, ODAD2, ODF2, OGDHL, OGT, OIP5, OLFM2, ONECUT2, OPTN, OR51B4, OR51B5, OR51B6, OR51M1, OR51Q1, OR52D1, ORAI1, ORMDL3, OSBPL1A, OSBPL5, OSCP1, OSER1, OSGIN1, OSR2, OTUD7B, OXSR1, P2RY2, PABPC4, PACSIN1, PALB2, PAN2, PAPSS2, PAQR4, PAQR6, PARM1, PARP16, PARP8, PARS2, PARVA, PARVB, PAX2, PAX8, PBK, PBX1, PBXIP1, PCCB, PCDH7, PCM1, PCNT, PCOLCE2, PCSK4, PCSK7, PCYOX1, PCYT2, PDE2A, PDE3A, PDE4B, PDE4DIP, PDE9A, PDGFC, PDHX, PDPK1, PDZD8, PELI1, PEPD, PER1, PEX11B, PEX13, PFAS, PFDN1, PFDN5, PGAP4, PGAP6, PGBD2, PGF, PGGHG, PGM2L1, PGP, PGPEP1, PHAF1, PHETA1, PHF1, PHF11, PHF20, PHF21A, PHKB, PHKG2, PHLDA1, PHLDB2, PHYHIP, PHYKPL, PI4K2A, PI4KB, PIERCE1, PIGA, PIGB, PIGG, PIGK, PIGN, PIGS, PIH1D2, PIK3CD, PIK3R4, PIKFYVE, PIM3, PIN1, PIP4K2A, PIP4K2C, PIP5K1C, PITHD1, PITPNB, PKD1, PKIB, PKP2, PLA2G4D, PLAAT3, PLAGL1, PLAT, PLAU, PLAUR, PLCB4, PLCL2, PLEC, PLEKHA4, PLEKHA5, PLEKHG1, PLEKHG2, PLEKHG6, PLEKHH2, PLEKHH3, PLEKHM3, PLEKHO2, PLIN1, PLIN4, PLK4, PLLP, PLXNA2, PM20D2, PMEPA1, PMM1, PMS1, PNISR, PNPLA2, POC1B, POC5, POGLUT3, POGZ, POLA2, POLD3, POLE, POLE3, POLQ, POLR1E, POLR2J, POLR2K, POLR3D, POLR3F, POLR3G, POMT2, PON2, POP4, PORCN, PPA1, PPA2, PPARG, PPFIA4, PPIF, PPM1G, PPM1K, PPP1R12B, PPP1R16A, PPP1R1C, PPP1R37, PPP1R7, PPP1R9B, PPP2R2D, PPP2R5C, PRADC1, PRAF2, PRAG1, PRDM1, PRDM5, PRDX3, PRDX4, PRF1, PRIM2, PRKAA2, PRKACB, PRKCG, PRKCZ, PRKD2, PROM1, PROM2, PRPF40B, PRPF6, PRR14, PRR15, PRR36, PRR7, PRRG2, PRRX2, PRSS3, PRSS8, PRX, PSD4, PSENEN, PSKH1, PSMB2, PSMB7, PSMC3, PSMD13, PSMD2, PSME2, PSME3, PSTK, PTCH1, PTCHD4, PTMA, PTP4A1, PTPN1, PTPN2, PTPN21, PTPRE, PTPRG, PTPRH, PTPRS, PTTG1, PTTG1IP, PURA, PUS7, PVR, PWWP3B, PXDN, PXN, PYCR1, PYGB, QTGAL, QTMAN, R3HDM4, RAB11FIP4, RAB22A, RAB23, RAB27B, RAB28, RAB36, RAB3D, RAB3IL1, RAB5B, RAB6B, RAB8B, RABGGTA, RABGGTB, RACGAP1, RAD54L, RAD54L2, RAD9A, RALGPS2, RAMP1, RAN, RANBP10, RANBP3, RAPGEF2, RAPGEF3, RASGRF1, RASSF2, RBM19, RBM22, RBM42, RBM48, RBMS2, RBP1, RBPMS2, RCAN1, RCC1, RCN1, RCOR2, RECQL5, REEP2, REEP6, RELL1, RERG, RESF1, RET, RETREG2, RETREG3, REXO1, RFC1, RFC2, RFX3, RGL3, RGS16, RGS2, RHBDF1, RHNO1, RHOBTB1, RHOBTB3, RHOG, RHOU, RHPN2, RIC8A, RICTOR, RIMKLA, RIMOC1, RIN3, RIOX1, RIOX2, RIPK1, RIPOR3, RMDN3, RND3, RNF125, RNF130, RNF152, RNF167, RNF207, RNF25, RNF26, RNF31, RNF43, ROBO3, ROR1, RPA3, RPE65, RPGR, RPIA, RPL12, RPL13A, RPL22L1, RPL26, RPL26L1, RPL36A, RPL7, RPRD1B, RPS29, RPS6KB2, RPS9, RPTOR, RRAGC, RRM1, RSAD1, RSPRY1, RTF1, RTL9, RTTN, RUBCN, RUSC1, RUVBL2, RWDD2B, S100A10, S100A13, S100A4, S1PR2, SACK1B, SACS, SAMD13, SAMD4A, SAMD4B, SAMD5, SAP130, SAP30, SAP30BP, SAP30L, SAT1, SAXO4, SAXO6, SBF1, SCAMP5, SCARA3, SCNM1, SCNN1D, SCRN1, SDC4, SDHAF4, SDR39U1, SEC14L1, SEC31B, SEC61A2, SELENOK, SEMA3A, SEMA4G, SENP2, SERINC2, SERINC3, SERPINA1, SERPINB8, SERTAD3, SETD7, SF3B2, SF3B5, SFXN4, SGCB, SGF29, SGO2, SGPL1, SGSM1, SH2B2, SH3BGRL2, SH3BP4, SH3BP5L, SH3TC1, SHB, SHBG, SHC2, SHLD1, SHMT2, SIK3, SIN3A, SIN3B, SIPA1L2, SIPA1L3, SIRT2, SIRT3, SIRT7, SIVA1, SKA2, SLC12A8, SLC16A1, SLC16A3, SLC16A6, SLC16A9, SLC17A9, SLC1A3, SLC22A17, SLC22A4, SLC25A12, SLC25A16, SLC25A23, SLC25A28, SLC26A2, SLC26A6, SLC29A3, SLC2A12, SLC30A7, SLC30A9, SLC31A1, SLC33A2, SLC35B1, SLC36A1, SLC36A4, SLC37A2, SLC38A12, SLC38A3, SLC38A5, SLC38A6, SLC38A7, SLC39A14, SLC43A3, SLC48A1, SLC4A11, SLC4A1AP, SLC4A3, SLC52A2, SLC5A1, SLC5A3, SLC66A1, SLC6A17, SLC6A9, SLC7A1, SLC7A2, SLC9A2, SLC9A6, SLC9B2, SLCO3A1, SMAD6, SMAD9, SMAP2, SMARCA2, SMARCAL1, SMARCD2, SMARCD3, SMC5, SMC6, SMCR8, SMG6, SMG8, SMG9, SMIM10L2B, SMIM13, SMIM30, SMIM5, SMOX, SMPD1, SMPD4, SMPDL3B, SMTN, SMTNL2, SMYD2, SNAI2, SNAP29, SNIP1, SNPH, SNRPC, SNTA1, SNX1, SNX10, SNX29, SNX30, SNX8, SOBP, SORBS3, SORCS2, SOX18, SOX8, SP100, SPA17, SPARC, SPATA2, SPATA20, SPATA2L, SPATS2, SPDYE1, SPDYE6, SPEF2, SPICE1, SPIRE1, SPNS1, SPNS2, SPOCK3, SPRED2, SPSB1, SPTAN1, SPTBN2, SPTSSB, SQOR, SRC, SREK1, SRF, SRGAP2, SRGAP3, SRSF5, SRSF7, SRSF8, SSH2, SSTR2, ST14, ST3GAL1, ST3GAL6, ST6GAL1, STAT2, STIL, STING1, STK10, STK33, STK38L, STK39, STOM, STON2, STX18, STX1A, STX4, STYXL1, SULF2, SULT4A1, SUMF1, SUPT4H1, SUPT7L, SUSD2, SUV39H1, SVIL, SWI5, SYF2, SYK, SYNE3, SYNJ1, SYNPO, SYT1, SYT13, SYT7, SYT8, SYTL1, SYTL2, SYVN1, SZT2, TACC2, TACC3, TACO1, TADA2A, TAF11, TAF13, TAF1D, TAOK3, TARBP1, TASOR, TAX1BP1, TBC1D10A, TBC1D13, TBC1D19, TBC1D2, TBC1D22B, TBC1D2B, TBC1D32, TBCC, TBCCD1, TBL3, TCIRG1, TCP11L2, TCTN2, TENM3, TENT5B, TES, TESK1, TET1, TEX261, TFAP2A, TFAP4, TFEB, TFR2, TGFB1I1, TGFBR2, TGFBR3, THAP9, THEM4, THOP1, THRB, TICRR, TIMCC, TIMM9, TIMP1, TIPARP, TKT, TMA16, TMCC2, TMEM126A, TMEM129, TMEM132B, TMEM150A, TMEM158, TMEM167A, TMEM18, TMEM184A, TMEM184C, TMEM200A, TMEM203, TMEM268, TMEM40, TMEM41B, TMEM45A, TMEM59, TMEM59L, TMEM68, TMEM87B, TMEM94, TMEM98, TMF1, TMPO, TMPRSS4, TMSB10, TMTC1, TMTC3, TNFAIP1, TNFAIP2, TNFAIP3, TNFRSF10C, TNFRSF18, TNFRSF1A, TNFSF4, TNIK, TNRC6B, TNS1, TNS3, TNS4, TOM1, TOM1L2, TOMM34, TOP2A, TOR1A, TOX4, TP53INP2, TPD52L2, TPGS2, TPMT, TPP1, TPPP, TPRG1L, TPRN, TPX2, TRAF2, TRAF3, TRAF5, TRAIP, TRAM2, TRAPPC1, TRAPPC2L, TRIB2, TRIM13, TRIM22, TRIM29, TRIM3, TRIM5, TRIM62, TRIM65, TRIM68, TRIML2, TRIO, TRIR, TRMT44, TRMT61B, TRPT1, TSC2, TSC22D1, TSC22D4, TSPYL4, TTC23, TTC39A, TTC39B, TTC7A, TTC9, TTF2, TTLL5, TUBA1A, TUBA4A, TUBB4A, TUBB6, TUBG1, TUBGCP6, TUFM, TULP3, TUSC2, TXNDC15, TXNDC17, TXNL4B, TXNRD1, TYMP, TYMS, TYW1, UBA3, UBALD2, UBE2A, UBE2C, UBE2E2, UBE2Q2, UBE2T, UBL5, UBN1, UBN2, UBXN1, UBXN11, UBXN7, UBXN8, UCK2, UCP3, UFC1, UFD1, UGT8, ULBP1, ULBP2, ULK2, ULK3, ULK4, UMPS, UNC119, UNC13A, UNC13B, UNKL, UQCRC2, UROD, USB1, USP11, USP30, USP37, USP54, UTP14A, UTP23, UTS2B, UVRAG, VAC14, VAMP5, VAT1, VDR, VIPAS39, VIRMA, VMA12, VMP1, VPS11, VPS13B, VPS25, VPS29, VPS36, VPS45, VPS50, VRK3, VTA1, VTN, WARS1, WASF1, WASF2, WASHC2A, WASHC2C, WASHC5, WBP2, WDR19, WDR3, WDR31, WDR35, WDR45, WDR53, WDR7, WDR89, WDR91, WDTC1, WEE1, WFS1, WHAMM, WLS, WNT10B, WNT7B, WNT8B, WNT9A, WRAP53, WTIP, WWC1, XAB2, XBP1, XK, XPNPEP1, XRN1, XYLT1, YBX1, YDJC, YIPF1, YPEL2, YPEL5, YTHDF3, YWHAG, ZBED2, ZBED3, ZBED5, ZBTB1, ZBTB18, ZBTB20, ZBTB21, ZBTB25, ZBTB43, ZBTB48, ZBTB5, ZC3H11B, ZC3H12C, ZC3H18, ZC3H3, ZCCHC17, ZCCHC2, ZCCHC24, ZCCHC4, ZDHHC12, ZDHHC3, ZER1, ZFAND2A, ZFHX2, ZFHX3, ZFHX4, ZFP36L1, ZFTRAF1, ZFYVE1, ZFYVE26, ZHX1, ZMAT2, ZMIZ2, ZMYND11, ZMYND19, ZMYND8, ZNF117, ZNF146, ZNF205, ZNF26, ZNF264, ZNF280C, ZNF280D, ZNF319, ZNF324, ZNF333, ZNF33B, ZNF358, ZNF362, ZNF365, ZNF397, ZNF408, ZNF423, ZNF440, ZNF444, ZNF469, ZNF487, ZNF512, ZNF512B, ZNF525, ZNF532, ZNF580, ZNF618, ZNF619, ZNF620, ZNF668, ZNF711, ZNF804A, ZNF814, ZNHIT1, ZNRD2, ZP3, ZSCAN25, ZSWIM4, ZSWIM8, ZWINT, ZZEF1

Column: 41467_2024_48724_MOESM7_ESM.xlsx-LIN37_Uxa_et_al_2019-ENSG
Genes (267): ACD, ANLN, ARHGAP11A, ARHGEF39, ASF1B, ASPM, ATAD2, ATAD5, AUNIP, AURKA, AURKB, BIRC5, BLM, BORA, BRCA1, BRIP1, BUB1, BUB1B, C18orf54, C4orf46, C5orf34, CCDC150, CCDC18, CCDC77, CCNA2, CCNB1, CCNB2, CDC20, CDC25A, CDC25C, CDC45, CDC6, CDCA2, CDCA3, CDCA5, CDCA8, CDK1, CDT1, CENPA, CENPE, CENPF, CENPH, CENPI, CENPK, CENPL, CENPM, CENPN, CENPO, CENPQ, CENPU, CENPW, CEP135, CEP152, CEP295, CEP55, CEP72, CEP78, CHAF1A, CHEK1, CHTF18, CIP2A, CIT, CKAP2L, CKS2, CPAP, DBF4B, DCK, DCLRE1B, DDIAS, DDX11, DEPDC1, DEPDC1B, DIAPH3, DLGAP5, DNA2, DSCC1, DSN1, DTL, DTYMK, E2F1, E2F2, E2F8, ECT2, EME1, ERCC6L, ESCO2, ESPL1, EXO1, FAAP24, FANCA, FANCB, FANCD2, FANCG, FANCI, FEN1, FIRRM, FOXM1, FOXRED1, G2E3, GEN1, GGH, GINS1, GINS2, GINS4, GMNN, GPSM2, GSTCD, GTSE1, H2AX, H2AZ1, HASPIN, HJURP, HMGB1, HMGB2, HMMR, INCENP, INIP, IQGAP3, ITGB3BP, KCNK5, KIF11, KIF14, KIF15, KIF18A, KIF18B, KIF20A, KIF20B, KIF22, KIF23, KIF24, KIF2C, KIF4A, KIF4B, KIFC1, KNL1, KNSTRN, KNTC1, LIN9, LRR1, LSM5, MAD2L1, MASTL, MCM10, MCM2, MCM3, MCM4, MCM5, MCM8, MELK, MIS18A, MIS18BP1, MKI67, MND1, MTBP, MTFR2, MYBL1, MYBL2, NCAPD2, NCAPD3, NCAPG, NCAPG2, NCAPH, NDC80, NEIL3, NEK2, NEMP1, NIF3L1, NMU, NSD2, NUDT1, NUF2, NUP107, NUP93, NUSAP1, OIP5, ORC1, ORC3, ORC6, PARPBP, PBK, PIF1, PIGK, PIMREG, PKMYT1, PLK1, PLK4, POC1A, POLA1, POLA2, POLD1, POLE, POLQ, PPIH, PRC1, PRIM2, PRR11, PSMC3IP, PSRC1, RACGAP1, RAD18, RAD51, RAD51AP1, RAD54B, RAD54L, RECQL4, RFC3, RFC4, RFC5, RHNO1, RNASEH2A, RRM1, RTTN, RUMY1, RUMY2, RUMY4, SACK1D, SASS6, SCLT1, SGO1, SGO2, SHCBP1, SKA1, SKA3, SLC25A10, SMC2, SMC4, SPAG5, SPC24, SPC25, SPDL1, STIL, SUV39H1, SUV39H2, TACC3, TCF19, TEDC1, TEDC2, TICRR, TIMELESS, TK1, TONSL, TOP2A, TOPBP1, TPX2, TRAIP, TRIP13, TROAP, TTK, TUBD1, UBE2C, UBE2T, UNG, VRK1, WBP11, WDR62, WEE1, XRCC1, XRCC2, XRCC3, ZGRF1, ZNF107, ZNF367, ZNF695, ZNF714, ZNF92, ZWILCH, ZWINT

Column: 41467_2024_48724_MOESM7_ESM.xlsx-LIN37_Uxa_et_al_2019-genename
Genes (268): ACD, ANLN, ARHGAP11A, ARHGAP11B, ARHGEF39, ASF1B, ASPM, ATAD2, ATAD5, AUNIP, AURKA, AURKB, BIRC5, BLM, BORA, BRCA1, BRIP1, BUB1, BUB1B, C18orf54, C4orf46, C5orf34, CCDC150, CCDC18, CCDC77, CCNA2, CCNB1, CCNB2, CDC20, CDC25A, CDC25C, CDC45, CDC6, CDCA2, CDCA3, CDCA5, CDCA8, CDK1, CDT1, CENPA, CENPE, CENPF, CENPH, CENPI, CENPK, CENPL, CENPM, CENPN, CENPO, CENPQ, CENPU, CENPW, CEP135, CEP152, CEP295, CEP55, CEP72, CEP78, CHAF1A, CHEK1, CHTF18, CIP2A, CIT, CKAP2L, CKS2, CPAP, DBF4B, DCK, DCLRE1B, DDIAS, DDX11, DEPDC1, DEPDC1B, DIAPH3, DLGAP5, DNA2, DSCC1, DSN1, DTL, DTYMK, E2F1, E2F2, E2F8, ECT2, EME1, ERCC6L, ESCO2, ESPL1, EXO1, FAAP24, FANCA, FANCB, FANCD2, FANCG, FANCI, FEN1, FIRRM, FOXM1, FOXRED1, G2E3, GEN1, GGH, GINS1, GINS2, GINS4, GMNN, GPSM2, GSTCD, GTSE1, H2AX, H2AZ1, HASPIN, HJURP, HMGB1, HMGB2, HMMR, INCENP, INIP, IQGAP3, ITGB3BP, KCNK5, KIF11, KIF14, KIF15, KIF18A, KIF18B, KIF20A, KIF20B, KIF22, KIF23, KIF24, KIF2C, KIF4A, KIF4B, KIFC1, KNL1, KNSTRN, KNTC1, LIN9, LRR1, LSM5, MAD2L1, MASTL, MCM10, MCM2, MCM3, MCM4, MCM5, MCM8, MELK, MIS18A, MIS18BP1, MKI67, MND1, MTBP, MTFR2, MYBL1, MYBL2, NCAPD2, NCAPD3, NCAPG, NCAPG2, NCAPH, NDC80, NEIL3, NEK2, NEMP1, NIF3L1, NMU, NSD2, NUDT1, NUF2, NUP107, NUP93, NUSAP1, OIP5, ORC1, ORC3, ORC6, PARPBP, PBK, PIF1, PIGK, PIMREG, PKMYT1, PLK1, PLK4, POC1A, POLA1, POLA2, POLD1, POLE, POLQ, PPIH, PRC1, PRIM2, PRR11, PSMC3IP, PSRC1, RACGAP1, RAD18, RAD51, RAD51AP1, RAD54B, RAD54L, RECQL4, RFC3, RFC4, RFC5, RHNO1, RNASEH2A, RRM1, RTTN, RUMY1, RUMY2, RUMY4, SACK1D, SASS6, SCLT1, SGO1, SGO2, SHCBP1, SKA1, SKA3, SLC25A10, SMC2, SMC4, SPAG5, SPC24, SPC25, SPDL1, STIL, SUV39H1, SUV39H2, TACC3, TCF19, TEDC1, TEDC2, TICRR, TIMELESS, TK1, TONSL, TOP2A, TOPBP1, TPX2, TRAIP, TRIP13, TROAP, TTK, TUBD1, UBE2C, UBE2T, UNG, VRK1, WBP11, WDR62, WEE1, XRCC1, XRCC2, XRCC3, ZGRF1, ZNF107, ZNF367, ZNF695, ZNF714, ZNF92, ZWILCH, ZWINT

Column: 41467_2024_48724_MOESM7_ESM.xlsx-up_in_LIN37_and_SIN3AB-ensembl_no_ver; 41467_2024_48724_MOESM7_ESM.xlsx-up_in_LIN37_and_SIN3AB-symbol
Genes (57): ACD, ATAD2, ATAD5, AURKA, CCNB1, CDCA5, CDCA8, CENPE, CENPF, CENPQ, CENPW, CEP152, CEP55, CHAF1A, CIT, DBF4B, DIAPH3, E2F2, E2F8, ESPL1, FANCG, FOXRED1, GINS1, H2AX, HASPIN, HJURP, INCENP, KIF18B, KIF20A, KNTC1, MCM5, MELK, NEMP1, OIP5, PBK, PIGK, PLK4, POLA2, POLE, POLQ, PRIM2, RACGAP1, RAD54L, RHNO1, RRM1, RTTN, SGO2, STIL, SUV39H1, TACC3, TICRR, TOP2A, TPX2, TRAIP, UBE2T, WEE1, ZWINT

Column: 41467_2024_48724_MOESM9_ESM.pdf-11-Unnamed_0; 41467_2024_48724_MOESM9_ESM.pdf-12-Unnamed_0
Genes (5): BIRC5, BUB1, CCNB2, MCM5, ORC1

Column: 41467_2024_48724_MOESM9_ESM.pdf-13-Unnamed_0
Genes (5): BIRC5, BUB1, CCNB2, MYBL2, ORC1

Column: 41467_2024_48724_MOESM9_ESM.pdf-23-Unnamed_0
Genes (6): BIRC5, BUB1, CCNB2, CDC6, MCM5, NEK2

Column: 41467_2024_48724_MOESM9_ESM.pdf-26-Unnamed_0
Genes (8): CDCA5, CENPE, CENPW, HJURP, KIF20A, MCM5, SGO2, SIN3A

Column: 41467_2024_48724_MOESM9_ESM.pdf-28-Unnamed_2
Genes (39): ARRDC4, ATAD2, AURKA, BIRC5, BRCA1, BUB1, CCN2, CCNB2, CDC25C, CDC6, CDCA5, CENPE, CENPW, DHRS2, DLGAP5, E2F1, E2F8, FOXM1, GINS2, H2BC5, HJURP, KIF20A, KIF23, MCM5, MKI67, MTX1, MYBL2, NEK2, ORC1, PLK1, RAD51, RAD54L, RBL1, RGL1, SGO1, SGO2, UBE2C, VGF, ZNF367

Column: 41467_2024_48724_MOESM9_ESM.pdf-29-Unnamed_2
Genes (26): ATAD2, AURKA, BIRC5, BRCA1, BUB1, CCN2, CCNB2, CDC25C, CDC6, DHRS2, DLGAP5, E2F1, FOXM1, GINS2, KIF23, MCM5, MKI67, MYBL2, NEK2, ORC1, PLK1, RAD51, RAD54L, UBE2C, VGF, ZNF367

Column: 41467_2024_48724_MOESM9_ESM.pdf-33-Unnamed_0
Genes (6): BUB1, CCNB2, CDC6, MCM5, NEK2, ORC1

Column: 41467_2024_48724_MOESM9_ESM.pdf-34-Unnamed_2
Genes (24): ARRDC4, BIRC5, BRCA1, BUB1, CCN2, CCNB2, CDC25C, CDC6, DHRS2, E2F1, E2F8, FOXM1, MCM5, MKI67, MTX1, MYBL2, NEK2, ORC1, PLK1, RAD51, RGL1, UBE2C, VGF, ZNF367

Column: 41467_2024_48724_MOESM9_ESM.pdf-35-Unnamed_0; 41467_2024_48724_MOESM9_ESM.pdf-36-Unnamed_0
Genes (21): ARRDC4, BIRC5, BUB1, CCN2, CCNB2, CDC25C, CDC6, DHRS2, E2F1, FOXM1, MCM5, MKI67, MTX1, MYBL2, NEK2, ORC1, RAD51, RGL1, UBE2C, VGF, ZNF367
